Gene lists read by software from the paper's tables and supplementary files (Rummagene). Names were converted to human gene symbols, whatever the organism studied; row order is not kept.

Genes (7): RPL11 RPS19 RPS3 RPL7 RPL5 RPS6 RPS20
Column: 41467_2024_54411_MOESM3_ESM.pdf-4-Ribosomal; 41467_2024_54411_MOESM3_ESM.pdf-4-New_name

Paper: PMC11604940
